Source: Rummagene, which extracts columns of genes from supplementary tables. Genes are given as human symbols even where the study used another organism, and not in the table's order.

Genes (29): ACSL1, ACSL3, ACSL4, ACSL6, ALOX15, ATG5, ATG7, FTH1, FTL, GCLC, GCLM, GPX4, GSS, HMOX1, LPCAT3, MAP1LC3A, MAP1LC3B, NCOA4, PCBP1, SAT1, SLC39A14, SLC3A2, SLC40A1, SLC7A11, TF, TFRC, TP53, VDAC2, VDAC3
Column: ijbsv18p0180s2.xlsx-Table_S3-Table_S3_Association_between_50_hallmark-related_cancer_pathways_and_30_ferroptosis_regulators
Caption: Supplementary tables  Click here for additional data file

Paper: PMC8692154
